Gene lists read by software from the paper's tables and supplementary files (Rummagene). Names were converted to human gene symbols, whatever the organism studied; row order is not kept.

Genes (20): CD19, NCR3, CD38, CCR7, IL7R, CD27, CD8A, CCR6, GZMB, FUT4, CXCR5, B3GAT1, KLRC2, CXCR3, KLRC1, KLRK1, NCAM1, CD14, CD4, CD69
Column: CTM2-15-e70552-s012.xlsx-FCM_antibody-Specificity

Genes (774): UBC, STAT3, TPM3, IFI44L, ARPC3, PARP12, TCF7, FLI1, HINT1, TTC39C, GLIPR2, IER2, SPCS2, PLAAT4, ARPC5L, PDIA3, SNX5, NUCB1, IDS, C12orf57, FAM50A, RPL22, LPIN2, IFIH1, TRANK1, BBX, TBCB, SCML4, NDUFB7, TNFRSF14, IL2RG, PPP1R12A, GNB2, ARHGEF3, DYNC1H1, VIM, SSBP4, HELB, CCDC167, REL, RPS16, PPP2R5C, MIEN1, MBP, CNN2, RCSD1, SOCS1, SYTL1, CALM1, RSU1, VOPP1, ICAM2, PARP14, CASP1, CD28, APOL6, TLN1, RPL19, RBX1, PHACTR2, ODF2L, RPS6KA3, LDHA, PAXX, ADRM1, DDX60, TSC22D3, PASK, ATP2B4, TIMP1, TBC1D1, OAS3, MIF, HLA-DPA1, TGFBR2, IQGAP1, RPL24, SMCHD1, MORC3, RNF19A, HERPUD1, CHCHD2, IL32, MX2, ZBTB38, NACA, UQCRB, OSTF1, MKRN1, CDC25B, TRIM38, IFITM2, CASP4, FXYD5, SEC61B, ANXA6, NUCB2, PKM, RPL31, EPS15, ISG15, ELOVL5, ACTN4, DCTN2, PSMB10, SPCS3, HLA-A, TRADD, CISH, ANXA2R, PNPT1, PSME2, RPS19, BCAP31, CMPK2, LNPEP, GSTK1, VDAC1, KPNB1, CD82, OAZ1, CIAO2B, RAPGEF6, NEDD8, PYURF, LY6E, RPS27, RPS13, RETREG1, IFI6, RGS19, RAP2B, TRAT1, YWHAH, TNFAIP3, RHOG, MYH9, CD99, COPE, JUN, IFIT5, ARL4C, IKZF3, MGST3, NT5C3A, CD48, GIMAP2, CRIP1, ZNFX1, CHMP5, UBQLN2, MSN, SUMO2, YWHAB, NDUFA13, ACTN1, LIMS1, CAPNS1, ELF1, FKBP11, CASP8, DDOST, TMEM140, SEC61G, SSNA1, S1PR4, FNBP1, XRN1, GUK1, RNF214, CDKN2D, CDV3, PEPD, EMB, SLC2A3, OAS2, PDE7A, ACTR2, PSTPIP1, EVI2B, ITGA4, EIF4EBP2, FAM177A1, GIMAP5, SELENOK, HLA-C, SAMD9L, APBB1, ACTR3, RPL36AL, BSG, AP1S2, TPM4, MYDGF, HERC6, RPL3, B2M, HCLS1, ADGRE5, AP2M1, IFITM1, NCKAP1L, TSPO, PSMB8, STMN1, ELOB, ARID5B, GADD45B, PIN1, EEF1G, P2RY8, CD2AP, C12orf75, SYNE2, KLF6, SDF4, TRABD2A, CHMP7, OXNAD1, HSPA1A, GBP4, AQP3, EML4, BAZ1A, GET3, LRRFIP1, EPHX2, SKAP1, EIF5A, HSP90AB1, DRAP1, CDKN1B, RPL9, SSR4, DNAJB1, IFITM3, DCK, PSMA4, TMEM238, EPSTI1, MYO1F, PFN1, OAS1, XAF1, RTN4, ABLIM1, DYNLL1, TPR, CTSS, RSAD2, CMTM6, LTB, EZR, MIS18BP1, RNF149, PIM3, PSMC5, CD5, DTX3L, SPTAN1, REEP5, SERPINB1, LCP1, NAA10, STAT1, GLIPR1, RPL30, ESYT1, TOP1, TPI1, CD74, SP140, HNRNPUL1, SQSTM1, TRIR, PPP1R15A, HLA-DPB1, TMED9, PLSCR3, ALDOA, STXBP2, IRF1, CAPN1, CCNDBP1, GNB1, RPS10-NUDT3, ANXA7, CD164, ATP6V0B, CORO1B, PARP10, AIF1, PIM2, PARP8, GBP1, CCR4, VASP, CLEC2B, OASL, CANX, RORA, TALDO1, HSPA5, CSTB, GDI1, IL6ST, NDUFC2, RALY, YBX1, CCND2, SPN, SELENOT, TMEM59, MX1, TNIP1, ADAR, FOXP1, CALCOCO2, M6PR, TANK, MYADM, GNG2, IFIT3, ODC1, RPS6KA1, COX4I1, GPBP1, BRD2, ANP32E, CCR7, FTH1, TRIM22, DHRS7, CLDND1, SAT1, NDUFB9, TMSB10, GIMAP8, ENO1, MAT2B, ZFP36, CALM2, CLIC1, CLINT1, CAPG, SAMD9, GZMM, CRIP2, ANXA2, TXN, PLAC8, POMP, OPTN, RHOF, PRELID1, MAL, RNPEPL1, SH2D2A, CHMP4A, VAMP5, RPN2, INPP4B, RNASEK, CD81, CKLF, COX6A1, NCOR2, MAF, RABAC1, PAK2, CAPZA1, ARL6IP1, ZNHIT1, CMTM3, RPS25, SHFL, SATB1, CD63, TAP1, LAMTOR2, LAP3, TMED5, IL10RA, SETX, PYCARD, CSK, RPS9, SHISA5, TLE5, CORO7, CAP1, ITGB7, ALOX5AP, PSMA7, PLP2, LGALS9, IQGAP2, EEF1B2, IRF9, SESN3, TNFSF10, ARLN, SQOR, SELENOS, TCIRG1, USP10, TRIM21, ELOVL1, AHNAK, ARPC1B, BTG2, PHF11, PCSK7, TOB1, LGALS1, H1-4, EIF1, NDUFB10, CARD16, PPM1G, BIN1, RPN1, PSMB2, SEC11C, CAMK4, TGFB1, ITM2B, UBB, ACTG1, DDX60L, TMED2, LEF1, NME2, NOG, ADAM8, RECQL, PSME1, S100A10, PIK3IP1, PGAM1, FOS, HLA-DRB1, LGALS3BP, HM13, ORAI1, ATP5F1B, GLRX, WAS, IFIT2, DOK2, PSMA3, EIF3A, PCBP2, SEC11A, CTSB, RBMS1, PDIA6, GOLGB1, GIMAP7, SH3GLB1, MAML2, UFC1, CD69, OGDH, VAMP8, TRAFD1, MAP4, CFLAR, FYTTD1, RAB1B, NUB1, ARHGDIA, ITGB1, XBP1, SUB1, RPL32, ANXA5, USP15, BST2, RPL7, GTF3C6, CALR, TWF2, STX17, TMX4, LRRN3, IFI35, AKAP13, PSMA6, RESF1, CRTAP, ID2, EIF2AK2, PPP1CA, PSMA2, CDC42EP3, MYO1G, TAGAP, GOLGA7, SP100, ATP2B1, TMX1, C1GALT1, JUNB, SNX6, TMEM50A, SSR3, FERMT3, SURF4, IFI44, ACTB, PPP1R14B, CNPPD1, NICOL1, CITED2, MVP, LAMP3, MYL6, RBCK1, MAP4K1, DNAJA1, KRTCAP2, PSMD8, ANXA1, MYL12B, CBLL1, HLA-B, PRR13, RTP4, ARPC4, KLRB1, P4HB, ARPC2, HSPA8, DSTN, IRF7, TMBIM6, IRF2, RPL35A, TRIM14, NDUFA9, PTPRCAP, SELPLG, ICAM3, DIAPH1, GTF3A, ANKRD12, CCDC107, RNF166, TMEM123, RNASET2, IFIT1, CYLD, PHPT1, SMAP1, WDR1, PDCD5, ARF5, UTRN, TRIM56, NIBAN1, TRAM1, SRGN, RPL21, UBE2A, ZYX, FBXW5, SASH3, BIN2, DYNLT1, FAM107B, CTSC, CDC42, PLSCR1, S100A11, SAMSN1, RPS4X, RHOA, RALGDS, GATA3, S100A6, ITGA6, RNF213, HEBP2, NRDC, IFI16, ITGB2, SH3KBP1, SLFN5, RPL34, GIMAP4, BACH2, TNFSF12, ARF1, PSMB3, MARCKSL1, RPS14, FLNA, LRP10, OGFR, RIGI, CD53, LSP1, IPCEF1, PTGER4, PTGES3, TNFAIP8, CD44, RAP1A, TNFRSF25, EFHD2, PRNP, PFKL, RABGAP1L, HNRNPF, SH3BP1, PARP9, COTL1, ARHGAP15, HAPLN3, TUBA1A, H3-3B, PPP1CC, COX5A, RER1, PRMT2, PBXIP1, YWHAQ, BACC1, MIER1, CFL1, SP110, CYBA, NAPA, MT2A, ERAP2, BTG1, GAPDH, CD7, CD47, HLA-E, IDH2, PALM2AKAP2, ERN1, HERC5, POLR2L, FKBP8, SERPINB9, HMGB2, UBE2L6, PREX1, TNFRSF1B, ANXA11, SPSB3, MRPL41, FDFT1, ILK, CHMP2A, SRI, STING1, SP140L, PPP1R18, JUND, GLUD1, CDK2AP2, USP18, ARL6IP5, MYL12A, JPT1, HSPD1, ISG20, DEGS1, DUSP1, NOSIP, STAT2, FMNL1, PNP, SLAMF1, CAPN2, TAGLN2, NFKBIA, TRAPPC1, RPS27A, VSIR, FKBP2, MDFIC, SHKBP1, RPS3A, PARP1, S100A4, LMAN2, PSMB9, LIME1, SLC75A1, MACF1, BTN3A2, FAS, RAC2, PXN, HMGN4, SIT1, RPS23, SAMHD1, LDLRAP1, RPS12, DBI, UBL5, GNG5, SPOCK2, TAPBP, BBLN, VCP, NMI, MAP1LC3B, DYNLRB1, RGS10, PIM1, YWHAZ, NPDC1, TNFRSF4, PPM1K, GBP2, NDUFA6, PSMB6, MTPN, MKNK2, GBP5, CAST, SYNGR2, BIRC3, NHERF1, TMBIM1, GPR183, RPS5, MYCBP2, RPS24, ARF6, PPDPF, HSH2D, CIB1, CCDC85B, RILPL2, PYHIN1, PRDX1, WNK1, SH3BGRL3, STK10, RFC1, GNAI2, HSP90AA1, DDIT4, TRPV2, CD52, CAPZB, LBH, ECH1, CTSA, LYSMD2, MAP3K1, EMP3, TUBB4B, DEK, PGK1, SH3BP5, FLII, SELL, TAP2, PPIB, PSMA5, CD2, PPP4C, MSL3, SHMT2, TMIGD2
Column: CTM2-15-e70552-s003.xlsx-1_CD4_T_cells-gene

Genes (1169): RPS5, CX3CR1, NT5E, HELB, CD99, PABPC1, CSTB, S100A4, GAPDH, KLRK1, ADAR, RER1, WSB1, LMAN2, PTBP3, PCED1B, TUBB4B, STK10, JTB, SSR4, OSTF1, SHFL, PTPRA, SNX6, CHCHD2, PRSS23, CLEC2B, PCSK7, BST2, CTSC, PFDN5, BRD7, ATP6AP1, TCF12, ORMDL3, ACAA2, CAST, UTRN, NCKAP1L, NIN, PPP1R18, GET3, PSME2, GCSAM, NOSIP, PARP12, TNFAIP3, SELENOK, TRIM56, WIPF1, FKBP5, RPS29, HSPA8, LAG3, STX17, PPIB, PPM1K, SUB1, IFI27L2, RGCC, IGF2R, LPCAT1, PTPRCAP, MRPL17, P2RY8, CMPK2, SPCS3, ATP6V0B, S100A10, SPN, HSPB1, GNB1, RPL12, UQCRB, CCND3, STAT4, PSMC4, POMP, SF3B2, BACH2, DAZAP2, UBALD2, CTSD, EHD1, LRRFIP1, OTUB1, TMBIM6, PASK, APOBEC3G, TAP1, GPR174, CASP8, RPLP0, FBXW5, HLA-B, USP18, PPDPF, TRAPPC1, SOCS1, LGALS9, APMAP, SNX5, PML, TPI1, TMEM59, PTPN1, RCAN3, H2AZ1, PLAAT4, YY1, RPL23A, PRR5, IFT25, DDX46, IKZF2, KCNAB2, EPB41, RAB29, GIMAP4, RAB8B, ALDOA, ADD1, ACTR2, NICOL1, ALKBH7, LAMTOR2, YPEL5, COPS9, NDUFA6, ACTN1, OXNAD1, IMPDH2, PPM1G, PHPT1, CTSW, AKAP13, GZMH, TINF2, RPS10, CYRIB, ANP32B, MCRIP1, RPS24, CARD16, NELL2, SUMO2, SMCHD1, FKBP8, PLAC8, TERF2IP, RNF166, CKLF, JUNB, RAB27A, ARL4C, IRF9, CYBA, CHMP5, DHRS7, SELENOH, EOMES, PSMB6, TRAPPC10, PCBP2, VCP, YIPF3, ST13, SEPTIN7, RBM8A, RPS25, RPL35, LY6E, RIPOR2, ARF5, RPN1, OAS2, MSN, RESF1, SLFN5, SAT1, GZMB, CD47, TMEM179B, FBXO7, SPINT2, RPS6KA1, STAT1, SPON2, UHMK1, SH3GLB1, ELOB, ACAP2, JUND, XAF1, RPL6, SLAMF7, COTL1, RPS20, LBH, RASSF1, CLIC1, SCP2, NAP1L1, BTG1, SUSD3, FAM117A, HERPUD2, TMEM140, EIF4E2, CD69, SDHA, ZAP70, SH3BP5, ATF7IP2, CYC1, PARP9, FTH1, TNFSF10, MAPK1IP1L, APBB1IP, TAGLN2, NOG, COPB2, TALDO1, IFITM2, MRPS18C, LGALS3BP, CAPZB, FLNA, TAP2, SEM1, PET100, SKAP1, SRRT, ZFP36, MRPS6, EEF1A1, PSMB1, B2M, CIAO2B, ITM2B, HSH2D, TMIGD2, HSP90B1, CCDC107, PITPNC1, SELENOT, GUK1, FKBP11, CTDSP1, HNRNPUL2, CISH, WNK1, RBX1, RPL31, RECQL, HSPA5, TTC38, CD81, CD3D, AKNA, RBCK1, EEF1B2, RPL21, SRP14, RTKN2, ARPC5, ATP6V0D1, MACF1, UBE2L6, ARHGAP15, IDH2, CSNK2B, RPL32, IQGAP2, HLA-F, ANXA2, ACTN4, VDAC1, FMNL1, DCTN2, PPA1, BUD31, UBB, SCML4, RSRP1, HSPE1, MGST3, SH3KBP1, UXT, SSR3, GBP2, KLRC2, PSME1, IFIT2, SAMD9, COX6A1, FLT3LG, RSAD2, MOB1A, SF3B5, ATP5IF1, CHMP7, RPS18, HSP90AB1, OAS3, PKM, PNPT1, MYH9, YWHAZ, ITGAL, RPL3, CD164, SQSTM1, BTN3A1, TAX1BP1, RPL7, ARHGEF3, UBE2F, CMTM3, ATP6V0C, CD8A, ARRB2, ARHGAP25, PGAM1, ATRX, RPL4, RNF181, RPL9, CTSS, NT5C3A, DNAJA1, RPL27, VPS28, PPP1R7, GLIPR2, NRBP1, DYNC1H1, PTPN22, LIME1, RAP1B, SP110, IL10RA, CYCS, LAIR1, HMGB1, PLEKHF1, C1QBP, IL32, RABAC1, GSTK1, SERINC1, THRAP3, GABARAPL2, ABI1, DOK2, RPS6, TAGAP, CDK17, GPS2, MAPRE2, DYNLL1, SIPA1, EMP3, PLEKHJ1, IL6ST, PRDX1, ARAP2, CYB561D2, PAXX, LRPAP1, PRMT2, ADAM8, PTPN6, MAL, GSTP1, RPS10-NUDT3, ATF7IP, TBC1D1, PSMA7, STOM, TMX4, SH2D1A, PSTPIP1, COX7B, BSG, FGR, EPSTI1, ITSN2, GZMK, CD48, VASP, RTN4, NPM1, EFHD2, NDUFB2, CMC1, LEF1, TRANK1, DYNLRB1, VPS26B, HNRNPR, SSNA1, MYC, RPL36AL, IFI44L, EML4, ARL6IP5, RPL27A, ARHGAP30, GZMM, ATP6V0E2, TPST2, CLTA, IFITM1, CALCOCO2, REL, ZBTB38, RPIA, MGAT4A, TMEM243, MRPL54, COPZ1, EIF3L, DNAJB6, KCNA3, OAZ1, RPS11, EID1, BCL7C, SF3B4, TNFRSF1B, PSMB2, LEPROTL1, CD248, PTPN4, H1-4, CCL5, EZR, ARHGAP9, SRI, GBP5, NKG7, TBX21, CAPN2, ARID5B, GPBP1, RPL28, MED15, KLRG1, CDKN2D, CDC42EP3, SLC75A1, EEF2, FGFBP2, JAK1, TGFB1, GOLGA4, PSMD2, ITGA4, DYNLT1, PSMB8, DEK, RPL17, TPR, SP100, CHMP2A, RPL10, KLF13, GIMAP5, CTSA, RNASEK, PDIA3, RGS19, KDM5A, ADSS2, PIK3R1, GTF3A, FOXP1, STK4, ADSL, PSMA5, LRRN3, RPS7, TXN, CYTH1, PPP1R15A, GPS1, S100A6, LSP1, WDR83OS, TMEM160, PTPRC, PARP1, HCLS1, SERP1, BRK1, TLN1, NFATC2, SASH3, MIF, DBI, MLF2, PXN, TADA3, REEP5, EIF3A, NCR3, COX8A, ZNF683, PPP2R5A, CCNDBP1, OPTN, MYL12B, GLIPR1, BCL11B, PYHIN1, GIMAP2, RAB2A, PRKAR1A, NUCB2, PYCARD, CAMK4, RPL18, AQP3, EMB, FOXO1, RPS23, STING1, IKZF3, SYNE1, CCDC124, MVP, TRAT1, RPS27A, RALGDS, RPL15, TOMM7, BATF, CLIC3, ITM2A, BACC1, CRIP1, C1orf162, ARPC5L, MRPL41, ID2, STUB1, C18orf32, RPS13, PARP8, DERL1, MXD4, RPS3, ZNHIT1, KLF6, VPS13C, MT-CO1, PRF1, SF3B1, RPL13A, PRPF40A, GRB2, RAB8A, XBP1, MYO1F, PSMB10, MYADM, RPS21, ZBTB1, STXBP2, SCAND1, NDUFB10, GABARAP, CBLB, RPL35A, GATA3, RPS4X, TUBA1A, YPEL3, TRIM69, RNF125, RAB1B, DPP7, AKIRIN2, SRSF7, SNRPB, SH3BGRL3, CLDND1, PSENEN, IFI6, OASL, C1orf21, TRADD, LAMTOR5, RALY, SLC2A3, ADGRG1, RTP4, TRIM22, TPT1, ESYT2, PDIA6, CD7, KLF3, COX4I1, GNAI2, SCAMP2, SDF2L1, HLA-DRB1, MAML2, CST7, YWHAB, TMEM258, RPL8, WAS, IER2, STAT3, TMCO1, RPS27L, ANTKMT, C12orf57, CYTH4, CLTB, IFIT1, MMP24OS, CAP1, PSMB3, CDC37, ATP6V0E1, DCTN3, IL2RG, AHNAK, IFIT5, NOP53, IRF2, NHERF1, SNRPG, SUN2, ADAM10, JPT1, ADRM1, KLF2, RPS19, MT2A, CD2, PSMD4, RPL29, PLSCR1, IFIH1, SRSF9, TMEM123, ADRB2, APOBEC3C, HACD4, STT3B, ITGB7, RAB5C, PECAM1, HPS1, ELOVL1, PPP4C, MCL1, SYNE2, LAP3, PSAP, RABGAP1L, RCSD1, LITAF, FNBP1, PDE3B, MIEN1, LAMP1, DSTN, RPL24, DTX3L, BTN3A2, MBP, DNAJB14, PLCL2, UBE2A, SHISA5, TACC1, TNKS2, RPL18A, SRRM2, TRAF5, MYO1G, P4HB, IRF7, RPL23, IQGAP1, ARPC1B, PDLIM2, ENSA, RIOK3, NUCB1, ITGB1, RPL39, PTP4A2, DCP2, HLA-DPB1, FOS, DUSP2, MAPK1, PRELID1, CAPZA1, CD55, ABHD17A, TPM3, M6PR, RPS8, ELF1, DDOST, RPLP1, CD8B, RHOA, IFITM3, LDHA, SYNRG, RAB11B, ISG15, ANKRD12, RPL37A, SHKBP1, ECH1, CORO1B, RETREG1, RPL13, RGS10, RAB37, SERINC5, AOAH, RAC1, ZFP36L2, PIN1, COX17, HAPLN3, FXYD5, PLEK, ARHGDIA, UQCR11, THEMIS, MATK, POLR2F, ICAM2, GNAI3, DDX60, HMGB2, CEP78, CCDC88C, UBL5, ACADVL, RIGI, RNF7, VDAC3, SEC61B, RPL38, TMEM50A, TNFRSF1A, TGFBR3, SRPK2, CEBPB, RNPEPL1, NUB1, CD63, GNLY, DNM2, RPS2, GBP1, TXNIP, HSPD1, RPL30, IFI16, PSMD9, TLE4, RPL11, EIF2S3, RPL19, DNAJC1, BLOC1S1, DIAPH1, MPG, OS9, RNF213, SP140, TMED9, LGALS1, CDC25B, ACTR3, SEC11C, LYST, TRIM14, EIF4B, HERC5, CD52, BTN3A3, PPP2R5C, MRPL10, TPM4, TCF25, HLA-DRA, WASF2, ARPC3, MAP2K2, ADGRE5, SDF4, PSMA6, SELL, ANXA5, CASP1, BEX3, COPB1, KRTCAP2, TSC22D4, GNB2, NDUFA1, RPL7A, SAMD3, PAK2, CXCR3, RPS15A, RPL37, IRF1, IFIT3, PPP1R12A, CCDC85B, SUPT4H1, ILK, ATP5MK, KMT2A, DRAP1, SRSF4, MAP4, KPNB1, ZEB2, SPSB3, SEC11A, DNAJC8, TIGIT, S100A11, BCAP31, ATP5MF, MTPN, MAP1LC3B, FYN, ITGB1BP1, KLRD1, TXK, NDUFB7, EVI2B, VPS4B, TAPBP, CNDP2, NACA, ATP2B4, RACK1, MYL6, FLOT1, RPLP2, CFL1, ZYX, JUN, NDFIP1, A1BG, NAPA, MYDGF, CDC42, ZNFX1, DUSP1, IFI35, ERAP2, CD3G, PIM2, PREX1, DGKZ, SERF2, SATB1, TMSB4X, ABI3, SPTAN1, CARS1, C12orf75, H3-3B, PRR13, CIB1, RPL26, CALR, HLA-C, RASAL3, BUB3, RPL14, STAT2, HLA-DPA1, RORA, PARK7, BIN2, TMBIM1, PSMB9, TMEM109, PALM2AKAP2, GRK2, GBP4, RPS4Y1, UQCRC1, H3-3A, CMTM6, RPL36, NFATC3, TAOK3, ITGB2, CDC42SE1, MAP3K1, COPS6, ARPC4, TMED2, G6PD, ARIH2, HNRNPA3, NR3C1, ARID4B, ITGA6, LYSMD2, BRD2, NSD3, IDS, NMI, RPSA, UBA52, RPS9, TM9SF2, B4GALT1, MEAF6, INPP5D, RAB5IF, THEM4, APBB1, RPS14, CANX, RTF1, TBC1D10C, NINJ1, OAS1, CORO1A, MT-ND4, LDLRAP1, CYBC1, HERC6, CCR7, CD53, SCAF11, HCST, CCDC12, SH3BP1, ABLIM1, APEX1, COPE, PDE7A, EIF1, HSP90AA1, ORAI1, PIP4K2A, BTG2, UBE2L3, MAP4K1, ANXA2R, RPL22, APBA2, CDK2AP2, ELOVL5, HNRNPF, RNF167, RAP2B, ATP6V1F, BAZ1A, CLEC2D, CCL4, RHOG, BTF3, RSL1D1, AIF1, RNF126, SMDT1, LRP10, RNF19A, HMGN4, ANXA6, HP1BP3, SSBP4, ODF2L, SYTL1, SRGN, PHF11, GRK6, MX2, GOLPH3, DIP2A, TSC22D3, FAM117B, EEF1G, CFLAR, NCOR1, SIGIRR, TMEM9B, HERPUD1, PSMA4, TRABD2A, DDX60L, PSMC3, HOPX, ATP1B3, MED10, COX5A, TMEM204, PIK3IP1, LASP1, DNAJB1, LPXN, STK38, ATP5F1B, CD74, SURF4, APOL6, MYBL1, USP15, EIF2S2, PIK3R5, PPP3CC, EIF3E, FCGR3A, PRKCH, TUBA1B, HLA-A, RAB4B, RPS3A, TGFBR2, RPL36A, TRIR, SARAF, CCNH, KMT2E, RUNX3, TNIP1, AP2M1, MX1, LAMP3, UCP2, SH2D2A, IFI44, RPS28, LYAR, ARL6IP1, SMARCC2, SAMD9L, SELPLG, RPS16, ROCK1, NDUFC2, GZMA, SPCS2, LTB, LPIN2, VAMP2, SNRPA, EIF6, CHST12, CAPNS1, SAP30BP, RPS17, EIF2AK2, FBL, TRIM38, CSK, TNFRSF14, RPL10A, RPS12, NAA16, UBC, CALM1, ACTB, TBCB, CELF2, ARF6, ODC1, SIT1, SEC61G, RPN2, PARP14, SAMHD1, RBM39, HNRNPA1, NAA38, LDHB, CNPPD1, SERPINB1, S1PR5, VAMP8, YWHAQ, PTRHD1, RPL5, ARF1, SLAMF6, SH3BGRL, ACTG1, GOLGA7, CALM2, TCF7, GADD45B, CISD3, CORO7, SRSF2, COX5B, TMBIM4, CD2AP, TSEN54, FERMT3, MLLT3, RPS15, DEGS1, PAFAH1B1, CASP4, ATP2A3, LAT, MKRN1, ISG20, CD247, RNF149, CHCHD10, NDUFA13, GPR65, PARP10, PFN1, DDIT4, CD27, SELENOS, ZBTB7A, NEDD8, EIF3H, MYL12A, IL7R, RALBP1, PPP1CA, PKN1, DOCK8, ARPC2, TRAFD1, KLRC3, HLA-E, ANXA1, DDX5, XRN1, EMC7, WDR1, GIMAP7, FCRL6, PRKCB, RPL41, GNG2, IL2RB, PSMD8, GNG5, RPL34, S1PR4, ARMH1, IPCEF1, LCP1, NCOR2, KIF5B, RHOF
Column: CTM2-15-e70552-s003.xlsx-2_CD8_T_cells-gene

Genes (978): SRSF7, RPS21, STK17A, EIF3E, MLEC, DECR1, MATK, DCXR, ACAA2, PIK3R1, SLBP, ORC6, RPLP1, CD6, NDUFS8, SNRPE, ARL6IP1, HNRNPA3, CD3E, SRSF10, IGFBP7, XRCC5, MZT1, NCAM1, H2AZ1, XBP1, IFT25, FABP5, PSMC3, ANP32A, CARHSP1, MT-ND1, RPN1, USP1, KIR2DL4, RPS27L, UNG, CENPM, PSMA4, HVCN1, IMMT, IL18RAP, COA3, NSD2, DDB2, ENO1, MT2A, ITGB3BP, LSM2, SPTSSB, TOMM5, ATP5MC3, COPS3, GPAA1, GNG5, FAM111B, DDIT4, RNASEH2C, FKBP1A, UBA2, CEP57, COPE, NOP53, ABHD17A, SLC25A39, POP7, NDUFA2, RNPS1, GMPPB, UBR7, PAFAH1B3, KPNA2, MRPS15, CLIC3, RPS12, ISG20, LAT2, RPS10-NUDT3, VIM, PRIM1, CD2, PRDX4, RPL22, PCLAF, TMIGD2, FLOT1, CCR7, MRPL14, DSTN, CD52, EEF1B2, SLC25A36, XCL1, ANAPC11, ADGRG1, TUBA4A, NUCLEOLIN, RPL5, NABP2, SNRPD3, GDI2, SEM1, ZNF706, ANAPC15, CD300A, CD7, TXK, CD74, MTHFD1, IL2RB, DYNC2I2, IER2, TMPO, NCAPD2, IFI6, NDUFA7, TXNDC17, CLTA, GAPDH, PSMA6, RPS27, CDCA8, PSMB9, BHLHE40, ABI3, POMP, CHRAC1, GPX4, MPC2, RPL21, C1QBP, PRSS23, RPL30, TMEM109, RPS26, MIF, FOS, PSMB3, HDAC2, GINS2, CHST2, ARL14EP, KPNB1, DHFR, TOR3A, IFI27L2, PDIA3, PRPS2, EWSR1, RPS7, ATP5PF, RAD51AP1, H2AX, PGAM1, HSP90B1, SNRPD1, LYST, CTNNBIP1, EIF5A, CHEK1, TALDO1, MRPL37, HSPE1, ATP5PB, ITGB2, DNAJA1, DNMT1, C12orf57, RPS8, RPS13, WDHD1, SUMO2, CENPE, NDUFB4, NCAPG2, RIPOR2, RTN3, ALOX5AP, GSN, MIS18BP1, EIF2S2, ZDHHC12, CKAP5, SYNRG, UBE2C, PSMD14, CST7, EEF1E1, RNASEH2A, HNRNPM, PALM2AKAP2, HACD3, CDK4, UFD1, CKS2, SEPTIN11, CASP8AP2, MAP3K8, POLE3, NAP1L1, TTC38, HLA-DRA, CXCR3, HIRIP3, RPL39L, GLO1, POLE4, HMGB1, PSMG2, NDUFS6, PCNT, SPTBN1, IL7R, MRPL18, NOP58, PTMA, PPIB, NUDT1, RBBP8, CHCHD2, MCM2, LSM3, PPDPF, RPS28, ATP5PD, NDUFAB1, NTAN1, COX5A, TC2N, RPS24, ERH, POLR3K, TXN, ANP32B, MT-CO3, NDUFB6, POLD1, NUCKS1, CDCA7L, DPM2, CENPK, MAT2A, PSMB1, MYCBP, SPCS3, GNAS, LITAF, HNRNPA0, LAP3, SDF2L1, HAUS1, RPL3, NHP2, CXXC5, RPL7, SYPL1, TAF15, CISD2, UBE2S, RPL14, KLRF1, MKI67, MZT2B, CD3G, RCSD1, CLSPN, FEN1, RBM17, GSTP1, NAA38, SAE1, CLDND1, UBE2I, PBXIP1, RPS3A, RPN2, KLRG1, LGALS9C, KLRC2, PSMB7, UQCR10, BTG3, RPL17, NUCB2, IER3IP1, NDUFB9, NDUFV2, NUDT5, ATAD5, ST3GAL1, MSH6, NCAPD3, PLP2, CPSF3, MYDGF, PRDX3, RIF1, NUTF2, RPS2, FH, CLEC2D, FUBP1, MCM7, IL32, BACC1, FUT7, TUBA1C, COTL1, CCL5, RACGAP1, PDCD5, BANF1, SYNGR1, CCNB2, TYMS, LGALS9, GZMK, RFC2, UQCRQ, ACAT2, LTA4H, CDCA4, GGCT, BRCA1, RPS14, ZWINT, RPA1, SPCS2, HSPB1, NASP, TMEM14B, CCT3, SLC25A5, ITGAX, CBX5, PARP1, PSMA5, SNRPA, FES, DTYMK, PTGES3, NDUFA6, NDUFA13, PLCG2, H1-5, COX6B1, MDH1, SLC1A5, LRRC59, PPM1G, MRPL57, ILF2, THOC3, KLRC1, ANXA5, H4C3, FCRL6, LRR1, RGS10, LIME1, COXFA4, MSH2, FANCI, ATP5F1D, SNRPD2, RPLP2, HINT1, RPL18A, ATP5MC1, DNAJB11, HAT1, CDKN3, RPS3, SNRPB, RPL9, BIRC5, RPS9, DENND2D, RPL28, RBL1, TUBB, GATA3, H3-3A, RPL37, KIFC1, WDR76, AKR7A2, TMEM106C, PTTG1, HMGB2, CCT5, IFITM2, ICAM3, NCR1, PARK7, NDUFC2, AGTRAP, NUF2, CD55, TMEM107, IFI27L1, EEF1G, NDUFA12, PPIH, TPM3, SNRPC, SPON2, NOSIP, TMX1, RTRAF, PAICS, CYB561A3, CNN2, H1-2, COX17, SFPQ, RAD51, LYN, ATP5F1B, HSP90AB1, LAIR2, NDUFS3, MRPL52, PRF1, ABRACL, MAD2L1, H1-4, SEPTIN6, PDIA4, HELLS, SF3B4, CD38, TNFSF10, SNX5, MYOM2, TPT1, CDT1, ISG15, SNU13, SEC61B, HNRNPA2B1, CRIP1, DNAJC9, IMPDH2, RPS18, CDC25B, SUMO1, ENOSF1, SVIP, EEF2, RCC2, ID2, FAM111A, SRSF2, NDUFB11, COX8A, RPL34, SERBP1, DTHD1, UBE2J1, MACROH2A1, PRIM2, SPCS1, GZMH, YBX1, HNRNPR, DUSP2, PDIA6, HSP90AA1, SMS, ANXA2, PSME2, FXYD5, CARD16, ADI1, SEC11C, CENPN, HDAC1, FGFBP2, RHOC, RBM3, PCMTD1, NONO, NCAPH2, TMEM167A, JPT1, FBXO5, RPL19, ARL6IP4, SET, NUDC, RPS4Y1, CDK1, RPL26L1, CX3CR1, STIP1, NUSAP1, ABLIM1, RPL18, FIBP, LDHA, CD8A, CD59, TACC3, SUZ12, OAS1, AP1M1, BEX4, RRM2, KLRC4, RAN, RPS6, TOPBP1, PRKDC, CKAP2, RPS17, KLRB1, PSMB2, CCDC28B, RPL22L1, RPL24, LBR, GMNN, CYC1, COX6C, PSMA2, SATB1, TAGLN2, CD3D, GGH, EBP, NOP56, RPS19, C1orf162, CD8B, CENPH, RPA2, EIF3L, MTHFD2, RPS27A, TMSB10, PIM2, CRELD2, BTF3, ELOC, PSMD12, RPS16, XRCC6, FKBP11, PKM, RPL15, DMAC1, CENPF, PSMD8, HMGN1, FCGR3A, HSPA8, RPA3, SNRPF, ZBTB16, EIF4A1, RPL36A, BTG1, HMGA1, GCHFR, UBE2F, HSH2D, FAU, RPL4, GNLY, CCT4, PGD, CXCR4, RALY, PFKL, PPIA, SRSF3, DCTPP1, HSPD1, BOLA3, CBX3, ACTB, DCK, CDK2AP2, RPL35A, RSL1D1, RFC1, VDAC3, TPGS2, CHAF1A, TNFRSF18, NUDCD2, ZFP36L2, RPL27, ARHGAP15, CIAO2A, NME1, DEK, SEC61G, COX7A2, TUBA1B, ERGIC1, PHF19, BCL2L12, HAVCR2, ACOT7, RHOA, CCT8, PTGER2, CDC6, PRDX2, RFC4, HLA-DPA1, MEA1, KNL1, PSMA7, ASPM, SCCPDH, MRPL51, OCIAD2, EML4, LCK, EZH2, RAB11FIP1, GTSE1, XCL2, RPL29, HLA-DMA, GRK6, CCT7, PSMD2, NCR3, CAPN12, HNRNPA1, SKA2, SSR3, LMNB1, NRM, IGFBP4, CALM3, PA2G4, CALR, SHMT1, PSMA3, RBX1, PMVK, RRM1, MAPRE2, EIF4A3, RAD23A, DUT, LIMS1, NPM1, MCUR1, UBE2T, MCM6, DSN1, TPR, SH2D2A, RPS25, TRA2B, CDC20, RPL38, EZR, HSPA5, ICAM2, HMGXB4, HPRT1, MRPL28, TMEM123, CDC45, TIMM10, IL18R1, MZT2A, MRPS16, UHRF1, HLA-DRB1, SYNCRIP, HMGN2, WARS1, RANBP1, MRPL11, RNASEH2B, TIMELESS, TPI1, HDGF, GUSB, DDT, RUVBL2, RPL35, MX1, SMDT1, RPL13, SLC38A1, SIVA1, CCDC34, MCMBP, CCL4, GNG2, CSNK2B, FGR, RPL7A, YWHAE, PDCD4, CFL1, NUDT21, ELOVL5, GPR183, DCPS, ROMO1, ACAP1, ARHGAP19, RPL12, RPSA, UQCRC1, RAD21, SNRNP25, BUB3, SPOCK2, SH2D1A, DDX39A, VRK1, ACTG1, KIR2DL1, RPL10A, VBP1, UBE2A, IFITM1, STMN1, OGT, PSMA1, NDC80, ATP5MF, EXOSC8, NME2, POLR2H, BRCA2, EFHD2, RHEB, ZEB2, YWHAQ, OSTC, RPL13A, DCTN3, NUP107, NFKB1, TUBG1, NDUFB1, RBBP7, SAC3D1, DTL, RPL23A, TCF19, PXMP2, H3C4, SSRP1, VDAC1, SH2D1B, YEATS4, MLC1, PSMB6, PTBP1, CLASP1, RPL6, UBE2N, DBI, PNP, CKS1B, NDUFB3, CCT6A, MCM5, GBP1, RPLP0, OXCT1, TFDP1, S100A10, PFN1, CCDC167, IL10RA, CKLF, ACD, ITGB1BP1, GZMB, SNRPA1, STOML2, SLFN5, KIF22, EEF1A1, SEC11A, IFI16, RPS23, COX7B, RPS15A, S1PR5, SUB1, HOPX, MRPL17, ATP5F1C, RPL11, LTB, CCT2, TPRKB, PKMYT1, CENPU, TUBB4B, DNAJC15, H2AZ2, HLA-DPB1, RPL8, COX6A1, PRDX5, COMMD4, RPL36, NDUFA1, PSIP1, CMC1, MCM3, PRDM1, CDCA7, TIMM17A, RBBP4, P4HB, MYADM, LSM7, PRDX6, JAK1, SNRNP40, S100A6, RPL41, TSPO, MCUB, PCNA, NSMCE1, TCP1, ARPC1B, SUPT16H, TPM4, HSPH1, SMC3, BARD1, SHMT2, DUSP1, SGSM3, GZMM, ASCL2, AP2S1, SELL, RFC5, PHF5A, CALM2, RAC2, MT-ND2, PTGDR, SUMO3, MT-ND3, BAZ1B, GLCCI1, GON7, ACYP1, METRNL, PPP1R15A, AGK, IVNS1ABP, KIF20B, TOP2A, GMPS, SMC4, CSRP1, AK2, ATAD2, CACYBP, RPL32, CD160, TMEM18, ATP5MJ, RPS15, MAGOH, TCEA1, FASLG, PLAC8, SMAP2, HNRNPAB, FDPS, PABPC1, ATP5MG, TRMT112, LSM4, FCER1G, PPA1, H2AC11, PCBP2, TCIRG1, HNRNPD, LIG1, CENPX, RACK1, RPL26, H1-3, ATP1B3, HAUS4, HMMR, KHDRBS1, GZMA, CTSD, PRDX1, LSM5, CEBPD, S100A4, ANP32E, ITGB1, CAPG, IDH2, TCF7, H1-10, CORO1A, ATG3, BLOC1S1, POLD2, FHL3, SMC2, PSMB8, GSTO1, RPL39, AHSA1, AKR1C3, SELENOH, NDUFA11, TPX2, HADH, F2R, UQCC2, NCAPH, MCM4, RPS4X, YWHAH, NFKBIA, TK1, ERP29, SNRPG, LAGE3, ATP5PO, TBX21, ETFB, LGALS1, PIK3CD, CD247, EIF3G, ARL6IP6, TRNAU1AP, TSC22D3, CHD9, POLD3, MAD2L2, MAGOHB, SINHCAF, AOAH, CCND3, KLRC3, CENPW, SF3A2, ASF1B, UQCRH, SMC1A, SLC25A3, IFITM3, CD44, NBDY, TYROBP, HINT2, PLCL2, RPL10, RPS5, SRP9, LDHB, NDUFC1, BCL11B, ADRM1, HNRNPF
Column: CTM2-15-e70552-s003.xlsx-3_NK_cells-gene

Paper: PMC12699144 (part 1 of 5)
